Source: Rummagene, which extracts columns of genes from supplementary tables. Genes are given as human symbols even where the study used another organism, and not in the table's order.

Genes (19): WNT11 DAPP1 RASSF10 LRFN5 ATP6V0D2 MMRN1 SOX6 ACSL5 ARHGEF4 HECTD4 CUX2 OXCT1 CIT TRIM55 CCSER1 SLC8B1 GHR CRH TRIM24
Column: biology-14-01620.nxml-Table_1-Gene

Genes (14): WIF1 KCNN3 TM4SF5 NLRP1 MYLK3 RABEP1 IRAK3 FANCA KIF1C DOCK5 MINK1 IL6R ACSF3 PMVK
Column: biology-14-01620.nxml-Table_2-Gene

Paper: PMC12649872
